Paper: PMC7327976 (part 1 of 2)
Gene lists read by software from the paper's tables and supplementary files (Rummagene). Names were converted to human gene symbols, whatever the organism studied; row order is not kept.

Column: main.nxml--name
Caption: ESRD, the 84 oxidative and anti-oxidative regulatory genes [126] were examined. As shown in **Table 8**  Oxidative stress-related gene expressions (reactive oxygen species, ROS, regulatome) contributes to the progression of kidney dysfunction. We analyzed the gene expression of total 84 ROS regulatom84e (shown in supplement table 11) in CKD and ESRD. We found that 2 out of total 121 (1.65%) secretomic genes in ESRD while none of SGs in CKD are upregulated. Meanwhile, 8 out of 928 (0.8%) in ESRD and 1 out of 55 (1.82%) in CKD are downregulatedUpregulated in CKDDownregulated in CKDUpregulated in ESRDPRNPDownregulated in ESRDGPX5LPOMPOSOD3IL19IL22APOE
Genes (22): VIP, CST3, CALCA, NPY, FGF2, TAC1, B2M, IL18, IL1B, MLN, POMC, RETN, ADM, NPPA, SCGB1A1, AVP, IL6, CCK, TNF, PENK, CFD, PTH

Column: main.nxml--Uremic_Toxin
Genes (9): PDGFC, ARHGAP6, ANTXR1, AMBN, IL18, IRAK3, AMELX, IL6ST, SIL1

Column: main.nxml--Unnamed_0
Genes (20): MTHFD2, EREG, IRAK3, PTX3, MGAT4A, S100A12, VEGFA, CGREF1, APCS, DSE, CXCL2, S100A8, IGFBP7, PI3, CD48, TNFAIP6, TXN, NRP2, IL15, LAMB1

Column: main.nxml--Effect
Genes (25): HHLA2, CD48, SLAMF1, TNFRSF14, BTNL2, PDCD1LG2, IL2RB, CD40, TNFSF15, CD276, NECTIN3, SEMA4A, CD70, TNFSF8, TNFSF18, TNFSF14, VTCN1, CD58, TIMD4, TNFSF9, PVR, CD274, VSIR, TNFSF4, CD96

Column: main.nxml--upregulated_in_ESRD_14_121_11_6
Genes (14): PIGK, CTSH, IRAK3, EREG, RNASE4, MTHFD2, TPP1, XCL1, ANXA1, NLRP3, ANXA2, HS2ST1, ASGR1, IGFBP7

Column: main.nxml--Unnamed_3
Genes (25): IGFBP2, COL4A6, WNT2, KLKB1, CRLF2, PLA2G2A, PSG1, COL8A1, C2CD2, IL21, MSMB, BMP1, SOSTDC1, SPINK1, CYP2A13, EXOG, RAB26, CXCL5, ADM2, PHLPP1, TTR, NAGLU, LIPF, CRISP1, GPC3

Column: main.nxml--Unnamed_4
Genes (12): S100A12, PTX3, TNFAIP6, CXCL2, IRAK3, CELA2B, VCAN, RETN, CTSC, C3, RNASE2, S100A8

Column: main.nxml--Unnamed_6
Genes (8): S100A12, HEG1, XCL1, DSE, VCAN, MGAT4A, IL7, S100A8

Column: main.nxml--Group
Genes (8): PRNP, APOE, IL22, SOD3, IL19, GPX5, LPO, MPO

Column: mmc12.xlsx-gene_list_of_classification-ROS-related_SGs
Caption: Multimedia component 12
Genes (144): IL11, SFN, ERP27, LTBP3, LAD1, INHBB, HBEGF, PROS1, PVR, ENDOD1, ART5, ESRP1, SUSD4, LEFTY1, LRP8, TGFB2, CLCF1, CTSW, TREML4, EMCN, MMP24, CES5A, ITIH5, TLL1, NRG1, LAMB3, WNT7A, COL19A1, FGF5, COL26A1, PCYOX1, ESM1, LYPD6, LAMA5, ANGPT4, SNCA, NFE2L3, RGCC, LYZL6, CHST7, OLFM4, CCL20, CHST4, CGREF1, HAMP, LIPA, TULP1, COL7A1, SPP1, PDGFB, VWF, CTSE, FGF4, SPINT1, WNT9A, NPTX1, NGEF, CDCP1, CPB2, F5, RARRES1, MMP9, FST, LY6H, FHOD3, CRISPLD1, LIPF, UTY, OOSP2, SFTPD, MSLN, FSTL5, LOXL4, FSTL3, GABBR1, HHIP, MCF2L, IL32, PMEPA1, CTSG, LAMC2, HRG, DKK2, LYG2, COL4A4, ANTXR1, MMRN2, TINAG, SEMA3B, WNT10A, COL4A3, GKN2, LAT, PTGDS, UMOD, IGFBP2, ILDR1, WNT7B, CD6, CXCL11, DAND5, WNT10B, EFEMP1, FGF18, NPC2, PTPRF, GM2A, VGF, TMEM108, TENT5B, SCGB1A1, ASGR1, OLFM2, HS3ST1, SLURP1, ANGPTL2, F3, EHF, LVRN, WNT11, CRIM1, TAFA5, COL8A1, F10, FLT1, INHBA, TUFT1, APOA4, ADGRG1, CEACAM1, CREG1, BST1, C1QL3, NXPH1, ANKDD1A, PGF, PRSS22, AGER, MAP3K9, TINAGL1, EDN1, CFC1B, CD163L1, GALC

Column: mmc12.xlsx-gene_list_of_classification-Unnamed_2
Caption: Multimedia component 12
Genes (190): TAFA1, VCAN, CELA3B, LY86, ANGPTL3, CXCL13, HPSE2, TNXB, C1QTNF9, CES1, HGF, LIFR, GPNMB, NELL1, PRRT4, FRZB, PCSK9, JMJD8, KL, AOAH, MGP, PCSK2, TNFSF11, PAMR1, ST6GALNAC5, TNFRSF1B, CXCL12, CCL4, CCL3L1, DIPK2A, CTSL, SPARCL1, LRRC17, WFDC12, IL1RAP, MASP1, SPON1, GGA2, SLIT2, IGFBP1, NPY, F13A1, SFRP1, C1QA, IL1B, PTPRJ, CHSY3, DKK3, ORM2, KREMEN2, ARSG, FGF10, CD80, SARM1, TREM1, FGL1, PTX3, SOD3, CCL11, SRPX2, IL10, ISLR, FJX1, CNDP1, CXCL14, PIGR, PRTN3, DRAXIN, PIK3AP1, ADAMTS9, FGF7, COL24A1, HMCN1, CXCL1, CLCA2, S100A8, CD200R1, SFTPC, IGFBP5, PDGFRA, POSTN, PCOLCE2, RSPO3, CCDC70, ADM, AGR2, PLBD1, THSD4, NAPSA, COLEC11, CFP, RAPGEF5, SLC8A1, IGLL1, FIBIN, ADCYAP1, RNASE3, SPINK2, C1RL, C1QB, MGAT4A, CHI3L1, PIANP, APOC2, TNFSF14, TTR, CHPF2, ADAMDEC1, SIGLEC1, C1QTNF7, TNFRSF18, ACP3, APOE, UTS2, LRG1, TNC, RSPO2, ADAMTS15, PTPRO, OSCAR, SYCN, BCHE, CCL5, COL9A1, IL18BP, CXCL5, CCL3, SERPINA6, GABRA2, FCRLA, MFAP4, GSDMD, TGFBI, CCL7, CCL22, ALPL, BMP5, ANK1, CXCL10, MYL1, AMPD1, PLAUR, MUC4, OPCML, SVEP1, IRAK3, LBP, FBN2, CCL2, PCSK5, RGL4, CD48, SEMA3C, SIAE, CTSC, SNTB1, DKK1, THEM6, F7, SCRG1, UCN3, NRG3, GFRA2, RASA2, LGALS3BP, CXCL2, SERPING1, ORM1, MMP8, TNFSF10, PRELP, MSRB3, IL6R, C1QC, AHSG, CASP4, WNT6, RNASE6, PAPPA, GRM5, FNDC1, LILRA2, PTPRC, ITGA4, PNLIP, KDM6A, EBI3, CCBE1, MGAT3, PIGT

Column: mmc12.xlsx-gene_list_of_classification-Unnamed_6
Caption: Multimedia component 12
Genes (689): IFI27L2, TNFAIP6, HMGB1, TCTN3, COL14A1, SPATA20, APOO, ATAD5, WDR81, GOLM1, NFE2L1, KDM1A, SERPINA1, DEAF1, SYAP1, GSN, DDIAS, MRPL24, BMP2, DPP4, PLAU, TGFA, ALAS2, PDZD8, CUTA, EDEM2, EYS, CCL17, BMAL1, MATN2, SORL1, USP11, PLAT, IL15, DCN, DDR1, IDS, NLRP3, FOLR1, ATMIN, PTPRD, AMBP, ATG5, NGLY1, STC2, BMP8A, FURIN, CRLF2, C4BPB, DNASE1L1, OLFML3, B3GNT3, OSMR, MRPL21, CALCA, IL18R1, MANEAL, MDK, SERPINB2, PCCB, TAGLN2, POLL, S100A9, MRPS14, LYPD1, ACP2, SNTB2, RNASEH1, PDZD2, CFD, BLTP2, FABP5, TIMP1, DMKN, FAM177A1, ATG2A, METRNL, DHRS11, COL17A1, RTN4RL2, MTHFD2, DEFA1, ST6GALNAC6, FKRP, TOR3A, IL12A, TEX264, GXYLT1, IGFBP4, HAPLN2, MINPP1, SIGLEC10, TPST2, NUCB2, ANGPTL6, NETO1, FCAR, ANXA1, CHID1, FNDC4, CHST10, ITGBL1, CALR3, HSPA5, GDF11, PIGK, PRKCSH, SRGN, IL33R, ATRN, PAPPA2, UCN2, CCER2, ABHD18, ADGRA3, HP, SECISBP2, IL1R1, PGAM5, CST3, GBA1, CD44, OLFM1, CRELD1, MSRB2, TRIM24, CARM1, LAMA4, GPI, PPT1, NME1, CIAO2A, TWSG1, NAGLU, HSD17B13, PDZD11, PDGFD, DEFA4, TCTN1, SDHAF4, NDUFS8, MEST, AK4, ERP29, CDC23, ZNF34, BMP6, EDEM3, GALNT1, OLFML2B, LGI2, IGFLR1, HS6ST1, MTMR14, MTTP, AOC1, CCN1, NDNF, XPNPEP2, ST8SIA2, YBX1, GPC2, FCN1, CCK, PRAP1, METTL17, LIME1, VSTM2A, WNT2, C6orf120, NMS, COG3, ACYP2, GPX3, PTGS2, ACE2, ADAM9, IFNAR2, NUP155, ERAP1, GRP, IGFBP7, TXNDC5, PLA2G12B, TMPRSS2, MMP12, B3GLCT, LILRB1, IGF1, CST8, BMP1, SAA1, C14orf93, LNPEP, IGIP, THBS2, CTSS, ARB2A, ARSA, NECTIN1, QPCT, TDP2, VEGFB, MCFD2, ZNF570, PLGLB2, HSP90AB1, GATD3, ENPP2, LTBP2, NT5DC3, PCYOX1L, MALSU1, FETUB, SEMA3A, PIBF1, SPINK8, CSF1R, IFNA1, GPC6, MRPL55, ENHO, NAMPT, ENTPD6, DHH, CMPK1, BCKDHB, ADAMTS1, MXRA7, GNPTG, SIL1, DPP7, GLIPR1, LEPR, IL1A, MAU2, GLA, RDH13, LAMA3, PRADC1, UXS1, CRISP2, OCLN, GRN, AOC2, ADAMTS18, EPHA10, CYB5D2, IAPP, ADAMTS4, SPON2, NTN4, RNPEP, CXCL8, AUH, ERLEC1, HTRA4, SEMA3E, RDH11, XYLT1, LALBA, EFNA4, PGLYRP4, COL18A1, CTSH, HS2ST1, MYDGF, CTSA, GNAS, OSM, MEX3C, IL4R, NCAM1, SCUBE3, HSD17B11, ANTXR2, CHST11, AFP, ECM2, ST3GAL1, AMY2A, COL6A1, PPT2, MFAP2, PLA2G15, ADAM17, PI15, LAMC1, SMPDL3A, CP, NXPH2, CPQ, PLXDC1, SEMA6D, NME3, VEGFA, DHRS13, WNT5B, EDIL3, DSCAM, RNF150, MAZ, SPRN, NDUFB5, CSF3, GLUD1, CERS1, LPL, DLG4, CEACAM8, UGGT2, B2M, PDGFRL, TMEFF2, LOXL1, ANGPT2, IFI30, CCL8, LCORL, COL4A2, PLBD2, SVBP, SDF2L1, CYP2R1, NUDT9, TNF, PLTP, LEAP2, IL13RA1, CD300A, DPEP1, COL6A3, JCHAIN, PRXL2A, B9D1, C1orf198, CTBS, C15orf61, SAP30, MCEE, COL5A2, DHRS4L2, CAPG, WFDC8, PTH, C2orf69, ACACB, GUSB, C1orf56, TIMP3, VPREB3, ADGRB1, MUC1, BAG6, ACP5, FUCA1, TINF2, LGALS9, ARSB, SIRPD, AZU1, FBN3, TOR1B, GBGT1, HEG1, FGFBP1, NRP1, COPA, UCN, TPST1, GLCE, DSE, IL1RN, SDC1, MR1, COL6A2, SUSD1, FCRLB, MZB1, MMP13, P4HA3, COLGALT2, COL4A6, NOA1, CBLN3, KARS1, SUCLG1, BGLAP, P3H2, ZP3, STX1A, PLA1A, C3, JAM3, MMP2, IL25, PNOC, FAM3A, ADAM8, CTSZ, TMEM87A, ST3GAL3, KAZALD1, NPFFR2, FAM20A, MUC16, STOML2, PRSS57, FGF9, SMIM7, RCN2, TCN2, NT5C3A, FGFR4, HSD11B1L, CR1L, TLR3, ITM2B, HPSE, LACTB, SFTPA1, HMGCL, GFOD1, ADAMTSL4, TSKU, ADPGK, P3H4, PAPLN, PRRT3, PPIA, KIFC2, ERO1B, SCPEP1, NGF, PCDH12, MRPS22, PCSK1, GCSH, LAIR2, CRIPTO, ELN, FOLR2, CHSY1, COL3A1, ABHD15, ST6GAL1, NAAA, TPP1, CDHR4, KIR2DL4, RNASE2, KDR, GPC4, LIF, C9orf72, OS9, BPIFB1, LFNG, C1QTNF1, MYOC, TRABD2B, HEXB, USP3, PLA2G12A, NAGA, PDF, CCL14, PAM, CD24, FLT3LG, GLB1L, PDIA6, CKMT1A, P4HA2, LGALS1, FAP, NAA38, FBLN5, LIPC, PHLPP1, HYAL3, ENDOG, CTSB, TOR1A, GPX4, ATPAF1, RNASE4, INHBE, RDH5, B3GNT8, CNTN2, ITFG1, APLN, ENPP3, PRR4, EPDR1, PRNP, MANBA, CD40, GNS, PRSS2, AGPS, SRPX, CRELD2, SUMF1, QSOX1, WFDC2, EOGT, HLA-C, CST4, FKBP14, SMPDL3B, EFNA1, NDFIP1, VNN1, EGFL6, BGN, ADAMTS2, ADAMTS3, B4GALT5, LGI3, PTEN, PLOD1, NID2, CFH, CXCL9, MISO1, SLIT3, NECTIN4, CLN5, GREM1, COL12A1, CNPY2, C5, DEFA3, ENPP5, PROK2, HNRNPA2B1, RARRES2, RBP4, GP6, ANG, CST7, PDCD6IP, PRDX4, CLPX, IL17A, FOXRED2, IL7R, CKLF, ELANE, KRT10, MMP25, CDC40, H6PD, MATR3, TXN, CTHRC1, TNFSF13B, MMP16, DNAJB11, FCMR, ALCAM, CFB, SLC25A25, ASAH1, SERPINI1, ERLIN2, RETNLB, FCGR3B, S100A13, PDGFA, METRN, TXNDC16, LTBP4, POFUT2, ENAM, POFUT4, PTPRZ1, C2CD2, TLR4, TXNDC12, NPPB, EPS15, CCNL2, IL17RB, ANGPT1, MFAP3L, COL1A1, MAN2B2, ITIH3, PLA2G2D, SDCBP, CTLA4, CD14, NPNT, PDGFC, RSF1, APOM, NBL1, MUC13, LYZ, B4GALNT4, CPXM1, PDIA5, ERAP2, CXCL6, NRCAM, FXYD3, FKBP2, GORAB, DAG1, TULP3, COL4A1, FGL2, MTX2, C18orf54, IL23A, MIA3, LILRA5, EMC10, MFAP3, SEMA3D, LARGE2, GHDC, POGLUT2, DEFB106B, PTPRCAP, FGFBP3, TGFBR3, APOOL, MMP10, COASY, PF4, ADGRE3, GHRH, CTSK, B4GALT4, IL17RA, CTRB2, CCL23, EBAG9, TNFRSF1A, FAM3C, EHMT2, LGALS3, LGMN, PLXNB1, PATE3, HMGB2, CDHR1, MRPL35, CCNL1, TFPI, CSF3R, CD55, SLAMF1, ALG1, CSF2RA, FBLN1, CPE, GALNT6, B3GALNT2, C1QTNF8, IL6ST, PILRA, CNPY4, NRP2, B4GAT1, GLS, CFHR2, PNPLA4, GALNS, F12, CCDC88B, PRG4, D2HGDH, HTRA1, MSRA, PTN, APOA1, EMILIN2, PCSK6, TIMP2, GOT2, MCCC1, POGLUT1, FGFR3, IGFBP6

Column: mmc12.xlsx-all_ROS-related_SGs-gene_symbol
Caption: Multimedia component 12
Genes (1026): CR1L, FBLN5, ENPP3, RDH5, CXCL1, TAFA1, CRELD2, MYOC, RTN4RL2, TIMP1, MALSU1, BMP5, B3GALNT2, SFN, GCSH, ASGR1, CTHRC1, ACACB, IL17A, LYZL6, MUC13, BLTP2, IGFBP4, ITM2B, NRP2, NDUFS8, TFPI, CCL22, HTRA4, KDR, OLFM2, ISLR, CCDC70, FCRLB, RSF1, FKBP14, BMP2, TNFSF14, PHLPP1, ERLEC1, S100A8, MYDGF, IL17RA, NECTIN1, OSM, GM2A, RNPEP, VCAN, C1QA, PRSS57, ABHD18, LACTB, PDCD6IP, WNT10A, CD80, COL4A4, GNAS, TCTN3, CGREF1, ATMIN, SDC1, ITIH3, HS3ST1, IL13RA1, CCL3, CCL20, LUM, ADM, RDH13, KIFC2, CHID1, PMEPA1, TPST1, UMOD, ENPP2, IGFBP1, PCSK6, PCSK2, SERPINA1, TXNDC5, PTPRD, DEFA3, APOOL, COL24A1, RNF150, COASY, LARGE2, LILRA5, SEMA3A, IL23A, CDCP1, BCKDHB, POSTN, GHDC, WNT7A, CD44, HSPA5, MTTP, PNPLA4, VPREB3, MATR3, IL15, MRPL35, CTSS, GOT2, MRPS14, SMPDL3A, CRELD1, BGN, CHST7, AGPS, CKMT1A, PLXNB1, PRRT4, ADAMTS9, DDR1, RSPO3, COL12A1, MINPP1, CTBS, ADGRB1, MAN2B2, ATPAF1, FUCA1, IGLL1, ERLIN2, CCL17, TREML4, BGLAP, OSMR, NETO1, ANGPTL6, SEMA3D, DPP4, LNPEP, B4GALT4, GPX3, PTN, CSF3, SAP30, IAPP, ST6GAL1, FGFBP3, UTS2, CCL5, THEM6, LGALS9, WFDC12, XPNPEP2, KAZALD1, EDEM3, TIMP3, WNT7B, COL4A2, GALC, P4HA2, DLG4, BMP8A, FIBIN, TTR, CSF2RA, TCTN1, PLXDC1, SLIT3, RNASEH1, MMP16, LGALS1, OS9, RSPO2, HEXB, CXCL9, HSD17B11, C2CD2, MEX3C, NRG3, PRELP, LY86, C1QTNF9, CD40, PRR4, GSN, DKK1, PROS1, WNT9A, LIFR, GXYLT1, LFNG, NAMPT, MATN2, HLA-C, ACP3, PILRA, UCN, INHBA, CHST11, USP3, TLR4, CARM1, TREM1, NCAM1, CTSW, TXNDC16, TPP1, CD6, IL32, CTSA, C2orf69, MIA3, WNT6, FCMR, C9orf72, PGF, CCL8, FAM20A, CCL11, NPC2, DHRS13, FGF10, CCER2, ENAM, HMGB2, LALBA, GABRA2, KIR2DL4, C1RL, SPON1, UCN2, ANGPT2, CUTA, FKBP2, PGAM5, GRM5, CST7, GLCE, CXCL13, DSCAM, CD300A, ORM1, FST, MFAP3, NUP155, ARB2A, TULP1, LIPF, GKN2, SFTPC, PCYOX1, ST3GAL3, ADAMTS18, PLAT, IL11, SPATA20, C1QTNF1, CD14, HSD17B13, CLPX, ART5, CPB2, LYPD6, TMPRSS2, KDM6A, PRDX4, METTL17, F3, CCL14, CFH, IL1A, LEAP2, CDHR4, SLC25A25, TINF2, LEPR, SAA1, PRKCSH, CXCL11, LILRB1, EBAG9, SDCBP, SIGLEC10, ARSG, PDZD11, IFI30, AFP, CLCF1, NRP1, PTPRC, CTSL, ENPP5, RASA2, MGP, BST1, MMP24, PDIA6, FHOD3, NAGA, NXPH2, TINAG, CHST10, CRIM1, CNTN2, SDF2L1, SIRPD, CD200R1, MCCC1, CSF3R, EMILIN2, COL6A2, RNASE2, YBX1, SERPINE2, LRP8, GDF11, GALNT1, BMAL1, FETUB, PVR, KDM1A, C3, AOAH, KREMEN2, CCL4, SCRG1, VWF, PRG4, HEG1, ENDOD1, COL5A2, NPTX1, FNDC4, DNAJB11, ZNF570, KL, QSOX1, UCN3, CCK, MAZ, B3GLCT, LAD1, CCDC88B, PNOC, SLIT2, CLCA2, ADAMTS4, DEFA4, VGF, SUCLG1, ITFG1, IL33R, EFNA4, OPCML, CTSH, CTSB, RNASE6, ADAMTS2, SORL1, ENDOG, PTEN, FGF4, CXCL6, SPINT1, TOR1B, TAFA5, CST4, SFRP1, MCFD2, IL4R, SUSD1, LAMC2, NELL1, MZB1, FSTL3, FGFR3, ATAD5, TNFRSF18, COL6A3, CHI3L1, LVRN, NDFIP1, MEST, EPS15, PDGFC, MFAP3L, DNASE1L1, FGL1, PIGK, NUDT9, F5, TNFRSF1A, CTSG, H6PD, GRP, AGER, PLBD1, INHBE, CSF1R, FGFBP1, SRPX2, CD55, SERPINA6, PTGS2, LIME1, EPHA10, CXCL5, GBGT1, EFEMP1, MMP10, BCHE, ADAM8, MMP9, SIGLEC1, GPX4, HSP90AB1, PDIA5, PLAU, NPNT, GLB1L, CDHR1, LOXL1, FAM3A, ADPGK, MMP2, MGAT3, MCEE, MSRA, GFOD1, GNPTG, IL1R1, ALAS2, OLFM1, PIANP, EOGT, CPQ, FOLR2, FOLR1, GLA, THSD4, ANGPT1, MRPL21, DHRS11, PLGLB2, IL7R, TMEM87A, AK4, PLOD1, CST8, APOM, SLURP1, SNCA, HPSE, OLFM4, EBI3, HNRNPA2B1, LCORL, GPC6, DEAF1, NLRP3, VSTM2A, TNC, EDIL3, ZNF34, FGF7, SNTB2, NDNF, CFB, TCN2, CCNL1, ANTXR2, PIBF1, FCN1, FBN2, POLL, WNT2, TXNDC12, ADAMTS15, COL3A1, P3H4, ANKDD1A, LYG2, FGL2, MASP1, MMRN2, CRLF2, CMPK1, SERPINI1, ATG2A, NECTIN4, P4HA3, NID2, HHIP, PPT2, ADAMTS3, PCSK1, POGLUT1, CTSZ, CFC1B, GSDMD, CLN5, HAMP, IL18R1, CD24, CYB5D2, C1orf56, CDC23, C5, PTX3, TGFA, FNDC1, CXCL2, ADAMTSL4, PAPLN, FKRP, NPFFR2, PAM, SARM1, PLAUR, PCDH12, MUC4, GPI, ERP27, IL12A, GPNMB, CFP, WFDC2, MAU2, ERP29, F7, FJX1, C1orf198, SEMA6D, MSRB3, FCAR, MSRB2, PLA2G15, SPP1, GLS, C14orf93, C6orf120, PIGT, GUSB, DHH, CNPY2, MMP8, ANXA1, GP6, EGFL6, SLAMF1, ACP2, HMGCL, SRGN, AGR2, PTPRO, AMBP, CD48, SPARCL1, GGA2, SIL1, COG3, JAM3, NAPSA, THBS2, CTSK, COL17A1, PCOLCE2, ADAMDEC1, SNTB1, VNN1, OLFML2B, ATRN, CDC40, GLUD1, MCF2L, LIF, PDF, FGFR4, PI15, PRSS22, C4BPB, OLFML3, CASP4, GREM1, IL1RAP, RAPGEF5, CST3, IGFBP7, TAGLN2, HAPLN2, ARSA, ANGPTL3, CXCL8, EDN1, PAPPA, CERS1, CXCL12, TENT5B, CP, MMP25, MDK, GHRH, C18orf54, MSLN, LYZ, LGI3, AUH, PCCB, SIAE, ALG1, LGI2, HMCN1, NME3, SVEP1, LAIR2, CIAO2A, LTBP2, CALCA, SUMF1, COL19A1, LTBP3, D2HGDH, ACYP2, COL18A1, GPC4, ALPL, PLTP, MR1, NFE2L3, FBN3, ARSB, MTMR14, PLA1A, FXYD3, TDP2, RGCC, PF4, PCYOX1L, FGF18, CCL7, C1QB, DEFB106B, BPIFB1, PRXL2A, PCSK5, FAM177A1, HS6ST1, RARRES2, SCUBE3, PNLIP, CCL2, COLEC11, DPEP1, APLN, UXS1, LAMA3, CHSY3, LPL, PRNP, ST3GAL1, ABHD15, PLA2G12A, GLIPR1, PTPRCAP, GFRA2, CEACAM1, C15orf61, CBLN3, PAMR1, CNDP1, COL9A1, SDHAF4, B4GALNT4, C1QTNF8, DEFA1, PGLYRP4, DRAXIN, APOC2, HGF, NXPH1, B2M, PDGFRL, IL1B, UGGT2, CHPF2, PAPPA2, TGFBI, APOE, PTH, SVBP, PTGDS, IGFBP2, ORM2, CHSY1, S100A9, ITGBL1, TUFT1, CEACAM8, KRT10, ECM2, FGF9, CRISPLD1, COL4A6, QPCT, NUCB2, IL6ST, STOML2, EYS, NTN4, ILDR1, PRAP1, EMC10, CXCL14, MANEAL, B3GNT3, IL6R, MUC16, HYAL3, EFNA1, DKK2, HP, SEMA3E, MFAP4, FGF5, LEFTY1, SCGB1A1, CCL23, DPP7, CTSE, CCN1, NRCAM, TOR3A, GORAB, OSCAR, GRN, AHSG, WNT11, COL14A1, CCL3L1, B9D1, OCLN, CES1, FABP5, NFE2L1, DAND5, LBP, PDZD2, RNASE4, GALNS, FAP, HBEGF, CD163L1, CALR3, STX1A, IFI27L2, SFTPD, AOC2, TSKU, ST6GALNAC6, TNFSF13B, ANGPT4, METRN, FCRLA, COL8A1, CCNL2, TNFAIP6, IGF1, CCBE1, GABBR1, SMPDL3B, CXCL10, BMP6, CAPG, MTX2, CTSC, DCN, CREG1, FRZB, SPINK8, LGALS3, CPE, ADAM17, RGL4, SLC8A1, LGMN, APOO, NPY, FCGR3B, C1QL3, COL4A3, ST6GALNAC5, RARRES1, RDH11, TRABD2B, ADCYAP1, ANGPTL2, ADGRG1, RETNLB, SMIM7, WNT5B, HPSE2, ENTPD6, DSE, FLT3LG, USP11, MTHFD2, ELANE, OOSP2, UTY, ENHO, AZU1, IL17RB, DMKN, LIPC, MRPL55, DIPK2A, CPXM1, AOC1, PDGFB, DDIAS, EHMT2, FLT1, GPC2, CTRB2, ST8SIA4, WDR81, APOA4, NGLY1, LRG1, ERAP2, DKK3, MMP12, ST8SIA2, CFHR2, HRG, PTPRZ1, MAP3K9, PTPRJ, PDGFD, RNASE3, ANTXR1, SRPX, HS2ST1, NGEF, HMGB1, SPRN, NRG1, RBP4, BAG6, MFAP2, NAA38, IL10, TGFB2, ACE2, LY6H, IGFBP6, PIGR, PPT1, WFDC8, PLA2G2D, PRADC1, CES5A, CKLF, TPST2, JMJD8, SYAP1, CTLA4, MYL1, S100A13, CELA3B, PROK2, SEMA3C, MRPL24, P3H2, B4GALT5, GBA1, TLR3, POFUT4, CHST4, IL25, LRRC17, ACP5, TNF, BMP1, SYCN, DHRS4L2, PATE3, MRPS22, ITIH5, B3GNT8, IGFLR1, NOA1, CYP2R1, DAG1, ERO1B, TGFBR3, TRIM24, PRRT3, PTPRF, NAAA, TOR1A, TMEM108, IL1RN, PCSK9, F10, ADGRA3, ESM1, GALNT6, PRTN3, GNS, TMEFF2, EPDR1, AMY2A, FSTL5, CFD, JCHAIN, MMP13, LIPA, TWSG1, EMCN, COL7A1, POFUT2, SCPEP1, MGAT4A, XYLT1, FAM3C, TLL1, COL6A1, ESRP1, ASAH1, NGF, PDGFRA, PDGFA, LAMC1, LAMB3, IFNAR2, SECISBP2, VEGFB, ZP3, F12, ELN, FOXRED2, SPON2, TINAGL1, RCN2, MUC1, LOXL4, NBL1, COL1A1, TIMP2, PPIA, NME1, ATG5, IDS, TNFSF11, CRIPTO, COL26A1, APOA1, PDZD8, IFNA1, ADAMTS1, NPPB, NDUFB5, ERAP1, LYPD1, HTRA1, EDEM2, ADAM9, NT5C3A, PLBD2, COLGALT2, TNFSF10, CNPY4, SERPING1, EHF, ALCAM, WNT10B, C1QTNF7, TNXB, LILRA2, INHBB, PRSS2, COPA, PIK3AP1, POGLUT2, ADGRE3, TXN, TULP3, LAT, GOLM1, STC2, AMPD1, SFTPA1, LAMA4, SEMA3B, NMS, LTBP4, IL18BP, TNFRSF1B, IGIP, SOD3, HSD11B1L, KARS1, MXRA7, GATD3, B4GAT1, TEX264, IRAK3, SERPINB2, SUSD4, CRISP2, SPINK2, ITGA4, LGALS3BP, PLA2G12B, C1QC, MANBA, METRNL, NAGLU, VEGFA, FBLN1, F13A1, ANG, IGFBP5, FURIN, MISO1, NT5DC3, LAMA5, COL4A1, ANK1

Column: mmc12.xlsx-up_CKD_SGs-Gene
Caption: Multimedia component 12
Genes (17): F3, NRP2, AMBP, F10, DKK3, C3, COLEC11, TGFB2, ADAM9, OLFM1, LRP8, PNPLA4, FETUB, MASP1, TNFAIP6, CGREF1, MMP13

Column: mmc12.xlsx-down_CKD_SGs-gene_symbol
Caption: Multimedia component 12
Genes (26): PIGR, MAP3K9, POGLUT2, GABRA2, RSF1, MFAP3L, LALBA, DEAF1, PF4, NT5DC3, SFTPC, CRLF2, FBLN1, RCN2, STX1A, ISLR, SPON1, HYAL3, SOD3, PDGFRA, RAPGEF5, STC2, CHST10, LAMC2, FCAR, PDGFRL

Column: mmc12.xlsx-up_ESRD_SGs-gene_symbol
Caption: Multimedia component 12
Genes (84): ENDOG, PDIA6, IL6ST, CMPK1, FABP5, FCN1, PLAUR, S100A8, CXCL2, HSPA5, PRDX4, CSF1R, RCN2, MGAT4A, ANG, ASGR1, ITGA4, MTHFD2, KRT10, C3, TXN, HMGB2, SMPDL3A, CXCL8, IL13RA1, CTSS, PRNP, ANXA1, SIL1, MRPS22, LGALS1, CD48, NME3, CNPY2, GNS, NUCB2, NLRP3, GOLM1, HBEGF, ATRN, SDF2L1, HMGB1, CTSH, LIPA, HEG1, MRPL35, EBAG9, RNASE6, GRN, CREG1, GUSB, PTX3, CCNL1, PIBF1, IGFBP7, IRAK3, ASAH1, FBN2, GALNT1, TPP1, DSE, ERP29, PDGFC, HS2ST1, CHST7, VCAN, ADAM9, RNASE2, IL15, GM2A, RNASE4, CTSC, VEGFA, HNRNPA2B1, ATG5, FKBP2, CD44, NDUFB5, CHPF2, GATD3, TGFBI, PIGK, CFD, CD14

Column: mmc12.xlsx-down_ESRD_SGs-Gene
Caption: Multimedia component 12
Genes (339): MMP13, VGF, MMP12, ANGPT2, PCSK1, THSD4, KIR2DL4, LFNG, MUC1, CFHR2, IGFBP2, B4GALT5, LAMA3, EMCN, LYPD1, ERAP1, IL11, CALCA, HS3ST1, LEFTY1, CXCL11, DKK1, SDC1, EHF, PRELP, DKK3, ADAMTSL4, DEFA4, GRP, IL33R, NRCAM, CARM1, TGFB2, MYL1, P3H2, ADAMTS9, SLIT3, RARRES1, FCAR, COL4A2, BMP5, ABHD18, MMP25, CCL23, KREMEN2, COL6A1, GRM5, IL1RAP, BMP6, P3H4, GFOD1, NGF, FGF18, PF4, LTBP4, OLFM1, IGFBP6, TNFSF11, C1orf56, LIF, SPON1, ADAMTS3, PDGFA, CNTN2, OCLN, COL17A1, ELN, MGP, TTR, HPSE2, MFAP3L, PTN, RNASE3, APOM, FAP, AZU1, IGFBP5, SRPX2, MFAP2, ST8SIA2, EGFL6, SEMA3D, RBP4, MGAT3, TLL1, PDGFRL, PNLIP, PAPPA2, FRZB, COL4A4, ISLR, GPX3, ANTXR1, MASP1, COL1A1, GGA2, BMAL1, PTPRD, IL17RB, BMP2, MUC16, LIFR, PVR, CCL17, SLAMF1, COL4A6, FHOD3, GSN, MMP9, NPPB, KL, ALPL, COL4A3, IGF1, FGF5, FXYD3, ADGRE3, NRP2, WNT6, FCGR3B, TIMP3, ADGRA3, TNFRSF1A, AMBP, PTPRZ1, PLXNB1, HS6ST1, TGFA, GDF11, GREM1, PGF, PAMR1, SMPDL3B, FGFR3, ANGPTL2, TNFSF14, NAGLU, ADAMTS2, NID2, NRP1, POLL, TINAGL1, MUC4, MCF2L, INHBB, ANGPT1, ANK1, CD24, VPREB3, ELANE, SOD3, LYZL6, KDM6A, PDGFB, CLCA2, WNT2, GABRA2, CTSE, TNXB, SFN, MAU2, ORM1, FJX1, PRSS2, CRLF2, IL7R, B4GALT4, FAM3A, STX1A, IGFBP4, FETUB, LRRC17, SCGB1A1, LAMB3, FGL1, HAMP, BMP1, COL7A1, LAMA4, CCN1, CXCL9, HRG, RDH11, ST6GALNAC5, FGFR4, EFNA1, FOLR1, ACACB, CDCP1, KAZALD1, ST8SIA4, SNTB2, TAGLN2, PDGFRA, CXCL14, TMPRSS2, AMPD1, SFRP1, BCKDHB, SNTB1, SLURP1, COL3A1, IL25, POGLUT2, C1RL, ESRP1, CD40, LTBP2, PHLPP1, PTPRJ, FGFBP1, BCHE, NDNF, CXCL12, LALBA, SFTPC, OPCML, GLS, CCL8, MMP24, SUSD4, CCL22, TPST1, FKRP, IL6R, MSRB2, BMP8A, B9D1, ERO1B, FCMR, C4BPB, TULP1, COL4A1, DSCAM, S100A13, FOXRED2, AGER, CASP4, COL8A1, HAPLN2, IL1A, F7, SORL1, CEACAM1, F10, CNPY4, LAMA5, SERPINA6, COLGALT2, LIPF, MMP16, CPB2, SCRG1, CEACAM8, DLG4, H6PD, CELA3B, ANGPT4, NECTIN1, CPE, GPC4, NT5DC3, PLA2G2D, COL18A1, GHRH, AOC2, MMP2, OSM, FBLN1, SCUBE3, CHI3L1, GLB1L, SLC8A1, B3GNT3, IL1RN, ITGBL1, PCSK6, ENPP3, WNT10B, CD300A, RARRES2, LILRA5, APOE, ADGRB1, ADCYAP1, MAP3K9, LBP, IL18BP, CTRB2, SAP30, F12, CXCL5, PRTN3, PIGR, ALAS2, COL19A1, USP11, APOA1, IL17A, SPP1, EFEMP1, EMC10, IDS, SNCA, ITIH5, FNDC4, SEMA3A, CSF3R, PTPRF, SPARCL1, NRG1, NGLY1, RAPGEF5, STC2, BGN, EDN1, AHSG, COL9A1, PLXDC1, C2CD2, METRN, MR1, CSF2RA, PAPPA, NCAM1, SERPINE2, PGLYRP4, POFUT2, TRIM24, MZB1, SERPINA1, LIPC, LGI2, LAMC2, TNFAIP6, PLAT, LAD1, COL14A1, WFDC2
